Paper: PMC12695007
Gene lists read by software from the paper's tables and supplementary files (Rummagene). Names were converted to human gene symbols, whatever the organism studied; row order is not kept.

Column: v1.xml-Table_2-Characteristic
Genes (18): STK11, FOXA1, MYC, RB1, KRAS, CDKN2A, TP53, MDM2, MET, CDK4, ATM, PIK3CA, BRAF, KEAP1, NF1, EGFR, TERT, CDKN2B
